Gene lists read by software from the paper's tables and supplementary files (Rummagene). Names were converted to human gene symbols, whatever the organism studied; row order is not kept.

Genes (30): AMACR, AXIN2, CD276, DDX6, DNAJB6, FZD8, G0S2, G3BP2, GDNF, HDAC5, HES1, LDHA, MT-CO1, NUAK2, PARP1, PLD1, PPM1B, PPM1K, PROK2, PTGR2, RASA1, RBBP7, RPF2, RPL27, SFXN2, SMAD7, SNN, SPTLC3, TFAM, TNFRSF12A
Column: v1.xml-Table_1-Unnamed_0

Paper: PMC10213145
